Paper: PMC9851797
Gene lists read by software from the paper's tables and supplementary files (Rummagene). Names were converted to human gene symbols, whatever the organism studied; row order is not kept.

Column: OMCL2023-1485135.nxml--Gene_ID
Caption: of SCI. The top 10 predicted miRNAs were obtained according to the combined score (**Table 3**)  The predicted miRNAs-targeted hub genesLCN2SKA3; DLGAP5; CDKN3SKA3CEP55NUSAP1NUSAP1; MPOSKA3; CDC25C; CEP55PRTN3
Genes (15): CD163, CDC25C, CDKN3, CEP55, DLGAP5, HMMR, HP, LCN2, LTF, MMP9, MPO, NEIL3, NUSAP1, PRTN3, SKA3

Column: OMCL2023-1485135.nxml--Genes
Genes (5): CEP55, LCN2, NUSAP1, PRTN3, SKA3
